Source: Rummagene, which extracts columns of genes from supplementary tables. Genes are given as human symbols even where the study used another organism, and not in the table's order.

Genes (13): ENPP1, IGFBP2, MTMR9, AGT, CYP19A1, IFIH1, GALNT2, BBS4, KCTD10, SLC2A2, ABCA1, ERBB3, GAD2
Column: 1471-2350-13-94.nxml--Czech_sample_population
Caption: genes showed modest associations with the risk of CRC in the Czech population (Table **3**)  Genotype distribution of the polymorphisms in the Czech populationGeneNameAGTGALNT2IFIH1SLC2A2IGFBP2ENPP1CYP3A[x]MTMR9ABCA1GAD2ERBB3KCTD10CYP19A1BBS4NCP1

Genes (11): ACE, ADAMTS9, APOB, ABCG8, ADRB3, AHI1, ABCA1, AGT, ADD1, ADRB2, APOC1
Column: 1471-2350-13-94-S1.pdf-0-Unnamed_0
Caption: complete list of the publications can be found at the reference list of the **Additional file1**  Additional file 1Shared Ancestral Susceptibility to Colorectal Cancer.pdf. Title and description of the dataset: Table I. Information about genes and SNPs considered as candidates for the case–control study  Click here for file

Genes (13): DCD, CLEC2D, ENPP1, CHGA, DOCK7, CTLA4, EXT2, CELSR2, CLEC16A, CILP2, DPEP2, CETP, EGFR
Column: 1471-2350-13-94-S1.pdf-2-CELSR2

Genes (18): HLA-DQA1, GALNT2, HLA-DRB1, HNF1B, FTO, GRIN3A, GAD2, GCK, FOXA3, HHEX, IFIH1, HNF1A, HMGCR, GNPDA2, HNF4A, GCKR, GCA, G6PC2
Column: 1471-2350-13-94-S1.pdf-3-EXT2

Genes (19): IGF2BP2, MTNR1B, IL2RA, INSIG2, LIPG, LIPC, MTCH2, MC4R, JAZF1, KCNJ12, INS, LPL, BLTP1, MAF, MTMR9, KCNJ11, LDLR, KCTD15, MAFB
Column: 1471-2350-13-94-S1.pdf-4-IGF2BP2

Genes (25): NFKB1, NEGR1, PRL, NUTF2, PBX1, NCAN, NOTCH2, PTER, NFATC1, NLRC5, MYO10, PTPN22, PLTP, PTPN23, PCSK1, PSRC1, SEC16B, PCSK9, NRXN3, PAX6, RAB11B, PPARG, NPC1, RBKS, SH2B1
Column: 1471-2350-13-94-S1.pdf-5-MYO10

Genes (15): TMEM18, VEGFA, WFS1, SLC2A2, THADA, TOMM40, TCF7L2, SLC30A8, TRIB1, TTC39B, USF1, STK32C, SLC12A3, TTC7B, TSPAN8
Column: 1471-2350-13-94-S1.pdf-6-SH2B1

Paper: PMC3522999
